Source: Rummagene, which extracts columns of genes from supplementary tables. Genes are given as human symbols even where the study used another organism, and not in the table's order.

Genes (7): ABCA4 APC FANCM MTA3 NIPAL1 NOS1 USP17L20
Column: curroncol-30-00100.nxml--Gene
Caption: variants in the ABCA4, MTA3, USP17L20, NIPAL1, APC, NOS1, and FANCM genes were found (**Table 1**)  Seven High Impact Variants in the Tubular Adenomas compared to Surrounding Non-neoplastic MucosaABCA4MTA3USP17L20NIPAL1APCNOS1FANCM

Paper: PMC9955090
